Paper: PMC12080591
Gene lists read by software from the paper's tables and supplementary files (Rummagene). Names were converted to human gene symbols, whatever the organism studied; row order is not kept.

Column: NIHMS2076698-supplement-3.xlsx-IPA_Upstream_Regulators-Unnamed_0
Genes (15): APP, CSF1, SNCA, PIAS1, SOX2, TGFB1, IFNG, CGA, QKI, IL1B, MKNK1, NPC1, MTOR, SFMBT1, FMR1

Column: NIHMS2076698-supplement-4.xlsx-Top100_coexpressed_genes_Emd-top_100_co-expressed_gene_of_Emerin_ARCHS4
Genes (95): ADRM1, MRPS34, POLR2E, ACD, RPLP1, SSNA1, TSR3, FAM50A, SIRT6, PFN1, ZFPL1, CHMP1A, MRPL12, CLPP, RPP21, PCBP1, SLC10A3, RNF126, ZNF581, TRAPPC1, PQBP1, RHOT2, WDR18, YDJC, SLX9, PPDPF, NDUFB11, FPGS, HSD17B10, SNRPB, NTMT1, TMUB1, CIAO2B, SF3A2, MRPS2, URM1, MDH2, ZNF511, PPP4C, EIF5A, COPE, MRPL28, RPL8, GNB2, ATG4D, NAA10, NELFB, INAFM1, COASY, PPP1R35, RPL28, SF3B4, GPAA1, CCDC124, BANF1, CDC37, TUFM, PTBP1, UBE2M, ARHGDIA, BCL2L12, RPS16, LAGE3, UBE2J2, EMC6, RAB1B, MOSPD3, APRT, SRM, JMJD8, CTDNEP1, FBL, SLC2A4RG, PRCC, NOC4L, SNAPC2, SNRPA, MRPL38, SZRD1, PDAP1, RPUSD1, MRPL4, NT5C, MLF2, IDH3G, SGTA, RBM42, AURKAIP1, ZNF628, ZNF598, HSF1, RPS2, DDA1, GFER, ZNRD2

Column: NIHMS2076698-supplement-4.xlsx-GO_Molecular_Function_2023_tabl-Genes
Genes (34): GNB2, SIRT6, SSNA1, FPGS, HSD17B10, ZNF598, NAA10, NTMT1, RPUSD1, EIF5A, MDH2, UBE2J2, ATG4D, NT5C, SNRPA, ADRM1, UBE2M, RPP21, RPS2, PFN1, CHMP1A, RPLP1, CLPP, HSF1, GFER, COASY, PTBP1, SLC10A3, POLR2E, APRT, SNRPB, PCBP1, FBL, GPAA1

Column: NIHMS2076698-supplement-4.xlsx-KEGG_2021_Human_table-Genes
Genes (25): PPP4C, PFN1, ADRM1, RHOT2, ARHGDIA, MDH2, URM1, FPGS, SIRT6, FBL, PRCC, PCBP1, NT5C, POLR2E, HSD17B10, NDUFB11, GNB2, SNRPB, RPP21, COASY, CHMP1A, SRM, UBE2J2, GPAA1, ATG4D
